Paper: PMC9652507
Gene lists read by software from the paper's tables and supplementary files (Rummagene). Names were converted to human gene symbols, whatever the organism studied; row order is not kept.

Column: atm-10-20-1098.nxml--Symbol
Caption: −1.3. Among these proteins, 40 were found to be up-regulated while 27 were down-regulated (**Table 1**)  Identification of differentially expressed proteins by iTRAQ-labeled quantitative proteomicsA1BGTNNC2PRELPCOL5A2Mug1/Mug2Ak1MYH4S100A9FTH1CA2Mcpt1LIFRFN1CA1MYLPFFNDC1Kng1/Kng1l1PzpLyz1/Lyz2Actn3MYL1FTLASPNAtp2a1SERPINA6LUMCA3HBA1/HBA2APOEHPXPRDX2PLBD1CMA1LIPACD48CAV1PYGMMMP3ITIH4S100A8RAB5AFKBP7PPICHEXBIFIT1BRPS9NARSSult1a1TUBA1ASTXBP1GSPT1ENO2SPARCLGALS3BPHIST1H1BHIBADHC2BGNRPL18COL9A1ACLYAP2S1ACACAATP1B1FasnRETSATKRT8
Genes (56): C2 CA2 MYL11 LUM SPARC KRT8 LIFR HEXB MYH4 ITIH4 LGALS3BP PRDX2 CAV1 RPL18 S100A8 GSPT1 RETSAT ASPN APOE LIPA ACLY TNNC2 H1-5 ACACA PRELP COL5A2 IFIT1B BGN NARS1 PLBD1 S100A9 FKBP7 FNDC1 AP2S1 MYL1 COL9A1 RAB5A CA3 CMA1 TUBA1A ENO2 FTL HPX RPS9 CA1 FN1 PYGM FTH1 STXBP1 MMP3 CD48 HIBADH SERPINA6 PPIC A1BG ATP1B1
